Paper: PMC12376120
Source: Rummagene, which extracts columns of genes from supplementary tables. Genes are given as human symbols even where the study used another organism, and not in the table's order.

Column: CCHTS-28-8-1384.nxml-Table_1-Protein_Target
Genes (5): MAPK1, MAPK10, MAPK14, MAPK3, MAPK8
